Paper: PMC12639648
Gene lists read by software from the paper's tables and supplementary files (Rummagene). Names were converted to human gene symbols, whatever the organism studied; row order is not kept.

Column: 13071_2025_Article_7108.nxml-Table_1-Groups
Genes (7): TNF, CXCL10, EZR, TCN1, IL10, IL2, CRYGC
